Paper: PMC12142903
Gene lists read by software from the paper's tables and supplementary files (Rummagene). Names were converted to human gene symbols, whatever the organism studied; row order is not kept.

Column: 12906_2025_Article_4939.nxml-Table_2-name
Genes (22): AKT3, BCL2, CCL2, CDK2, CXCL10, CXCL8, CYP2E1, ESR1, ESR2, FOS, IFNG, IL10, IL2, IL4, JUN, MAPK1, MAPK14, MAPK8, RELA, SP1, SULT1E1, TP53
